Source: Rummagene, which extracts columns of genes from supplementary tables. Genes are given as human symbols even where the study used another organism, and not in the table's order.

Genes (5): CYBB ACTB NOX4 IL1B TNF
Column: vetsci-12-00789.nxml-Table_1-Gene_Name

Paper: PMC12474440
